Gene lists read by software from the paper's tables and supplementary files (Rummagene). Names were converted to human gene symbols, whatever the organism studied; row order is not kept.

Genes (8): OPTN MAP1LC3A BNIP3 CDK5 GAPDH PINK1 BECN1 ATG12
Column: 41598_2025_Article_271.nxml-Table_1-Gene

Paper: PMC12089278
